Paper: PMC4503230
Gene lists read by software from the paper's tables and supplementary files (Rummagene). Names were converted to human gene symbols, whatever the organism studied; row order is not kept.

Column: cmdc0009-0566.nxml--Protein
Caption: IOX1 (1) (∼sixfold) indicating better cell permeability for 5 than 1 (Table 2; Figure S**3**)  In vitro selectivity of IOX1 (1) and its methyl (2), n-butyl (4) and n-octyl (5) ester derivatives for JmjC subfamiliesKDM4CKDM4EKDM2AKDM3AKDM5CKDM6BPHD2
Genes (7): EGLN1, KDM2A, KDM3A, KDM4C, KDM4E, KDM5C, KDM6B
